Paper: PMC7315475
Gene lists read by software from the paper's tables and supplementary files (Rummagene). Names were converted to human gene symbols, whatever the organism studied; row order is not kept.

Column: 12881_2020_1068_MOESM1_ESM.xlsx-Sheet1-Gene_s_7
Caption: PRS were computed for the Colombian and US populations using an unpruned set of **1**  Additional file 1: Table S1. Summary statistics for type 2 diabetes (T2D) SNP associations from the EBI-NHGRI GWAS Catalog used for PRS calculations
Genes (93): ACHE, ADAMTS9, ADCY5, ANK1, ANXA2, AP3S2, ARAP1, ARL15, BCL11A, C2CD4A, C2CD4B, CCN4, CDC123, CDKAL1, CENPW, CPA6, DCD, DGKB, DUSP9, ETV1, FAF1, FAM241B, FTO, GRB14, GRK5, HECW1, HHEX, HLA-B, HLA-DQA2, HMG20A, HMGA2, HNF1A, HNF4A, HUNK, IGF2BP2, IL20RA, INS-IGF2, INTS8, IRS1, JAZF1, KCNJ11, KCNK16, KCNQ1, KIF11, KLF14, KLHL42, LAMA1, LIMS2, LPIN2, LPP, LYPLAL1, MAEA, MAP3K1, MC4R, MPHOSPH9, MTNR1B, NXN, OSBPL1A, PCBD2, PCNX2, PEPD, PEX5L, PLEKHA1, PLS1, PPARG, PRC1, PROX1, PSMD6, PTEN, RASGRP1, RHOU, RNF6, SDHAF4, SLC16A13, SLC30A8, SPRY2, TCERG1L, TCF7L2, TGFBR3, THADA, TMEM154, TMEM163, TMEM18, TP53INP1, UBE2E2, VEGFA, WFS1, WWOX, ZBED3, ZFAND3, ZFAND6, ZMIZ1, ZPLD1
